Paper: PMC12419855
Source: Rummagene, which extracts columns of genes from supplementary tables. Genes are given as human symbols even where the study used another organism, and not in the table's order.

Column: ACEL-24-e70137-s008.xlsx-Sheet1-Rat_skeletal_muscle_in_Lu_et_al
Genes (1667): AARS2, ABCA2, ABCA9, ABCB10, ABCB6, ABCB7, ABCB8, ABCC1, ABCC9, ABCD2, ABCD3, ABCE1, ABCF1, ABCF2, ABHD11, ABHD16A, ABHD6, ACAA2, ACAD10, ACAD8, ACAD9, ACADL, ACADM, ACADS, ACADSB, ACADVL, ACAT1, ACE, ACO2, ACOT13, ACOT2, ACOT8, ACOT9, ACOX1, ACSF2, ACSF3, ACSL1, ACSL3, ACSL4, ACSL6, ACSS1, ACSS3, ACTA1, ACTN1, ACTN2, ACTN3, ACTN4, ACTR3, ACYP2, ADAM9, ADCY9, ADD1, ADD2, ADGRE5, ADH5, ADHFE1, ADPGK, ADSL, ADSS1, AFG1L, AFG3L2, AGK, AGL, AGO2, AGPAT1, AGPAT3, AGPS, AHNAK, AHSA1, AHSG, AIFM1, AIMP1, AK1, AK2, AK3, AKAP12, AKAP13, AKR1B1, AKR7A2, ALB, ALDH1L1, ALDH3A2, ALDH4A1, ALDH5A1, ALDH6A1, ALDH7A1, ALDH9A1, ALDOA, ALG2, AMBP, AMPD1, ANK1, ANK3, ANKRD2, ANO10, ANO6, ANP32A, ANPEP, ANXA1, ANXA11, ANXA2, ANXA3, ANXA4, ANXA5, ANXA6, ANXA7, AOC3, AP1B1, AP1M1, AP2A1, AP2A2, AP2B1, AP2M1, AP3D1, APMAP, APOA1, APOA2, APOA4, APOBEC2, APOC1, APOC3, APOE, APOH, APOO, APOOL, APP, APRT, AQP1, ARF1, ARFIP1, ARHGAP1, ARHGDIA, ARL6IP5, ARL8B, ARMC10, ARPC1B, ARPC3, ART1, ART3, ASAH1, ASPH, ASPN, ASPSCR1, ATAD1, ATG9A, ATIC, ATL2, ATL3, ATP13A1, ATP1A1, ATP1A2, ATP1B1, ATP1B2, ATP1B3, ATP1B4, ATP2A1, ATP2A2, ATP2A3, ATP2B1, ATP5F1A, ATP5F1B, ATP5F1C, ATP5F1D, ATP5F1E, ATP5IF1, ATP5ME, ATP5MF, ATP5MG, ATP5MJ, ATP5MK, ATP5PB, ATP5PD, ATP5PF, ATP5PO, ATP6V0A1, ATP6V0D1, ATP6V1A, ATP6V1B2, ATP6V1E1, ATP6V1H, ATP8A1, ATP9A, ATPAF1, ATPAF2, AUH, AUP1, B2M, BAG2, BANF1, BASP1, BCAM, BCAP29, BCAP31, BCAS1, BCAT2, BCKDHA, BCKDHB, BCKDK, BCL2L13, BCS1L, BDH1, BGN, BNIP3, BOLA3, BPHL, BPNT1, BSG, BTF3, BZW2, C1QA, C1QBP, C3, C4A, C4BPA, C9, CA1, CA14, CA3, CAB39, CACNA1S, CACNA2D1, CACNB1, CACNG6, CADM4, CALM3, CALR, CALU, CAMK2A, CAMK2B, CAMK2D, CAMK2G, CAND1, CAND2, CANX, CAP1, CAP2, CAPG, CAPN1, CAPN2, CAPNS1, CAPZA1, CAPZA2, CAPZB, CARS2, CASQ1, CASQ2, CAT, CAV1, CAV3, CAVIN1, CAVIN2, CAVIN4, CBR1, CBR4, CCDC127, CCDC47, CCDC51, CCDC90B, CCPG1, CCT2, CCT3, CCT4, CCT5, CCT6A, CCT7, CCT8, CD163, CD1D, CD34, CD36, CD44, CD47, CD48, CD55, CD59, CD81, CD9, CD99, CDC42, CDH13, CDK5RAP3, CDNF, CEMIP2, CFH, CFL1, CFL2, CHCHD3, CHCHD6, CHID1, CHMP1A, CHP1, CISD1, CISD2, CISD3, CKAP4, CKAP5, CKB, CKM, CKMT2, CLCN1, CLEC10A, CLIC4, CLIP1, CLPB, CLPP, CLPX, CLTA, CLTB, CLTC, CLYBL, CMC1, CMPK2, CNDP2, CNP, CNST, COA3, COBL, COL14A1, COL1A1, COL1A2, COL6A1, COL6A2, COLEC12, COMT, COMTD1, COPA, COPG1, COPS3, COPS8, COQ10A, COQ3, COQ5, COQ6, COQ7, COQ8A, COQ9, CORO1C, COX11, COX14, COX16, COX18, COX19, COX4I1, COX5A, COX5B, COX6B1, COX7A2, COX7A2L, COX7B, COX7C, COXFA4, CP, CPOX, CPQ, CPT1B, CPT2, CRAT, CRELD1, CRYAB, CS, CSE1L, CSNK1A1, CSNK2A1, CSRP3, CST3, CTNNA1, CTNNB1, CTNND1, CTSA, CTSB, CTSC, CTSD, CTSL, CUL1, CUL4A, CUL5, CYB5A, CYB5B, CYB5R1, CYB5R3, CYC1, CYCS, D2HGDH, DAD1, DAG1, DAGLB, DAP3, DARS1, DBI, DBT, DCN, DCTN1, DCTN2, DDAH1, DDAH2, DDOST, DDX1, DDX3X, DDX5, DECR1, DEPTOR, DES, DGLUCY, DGUOK, DHODH, DHRS4, DHRS7, DHRS7B, DHRS7C, DIAPH1, DLAT, DLD, DLG1, DLST, DMAC2, DMAC2L, DMD, DMTN, DNAJA1, DNAJA2, DNAJA3, DNAJA4, DNAJB11, DNAJB12, DNAJB4, DNAJC11, DNAJC13, DNAJC16, DNAJC19, DNAJC28, DNAJC3, DNAJC30, DNASE1L1, DNM1L, DNM2, DNPEP, DPP4, DPP7, DPYSL2, DSTN, DTNA, DUSP29, DUSP3, DYNC1H1, DYNC1I2, DYNLL2, DYSF, ECH1, ECHDC2, ECHDC3, ECHS1, ECI1, ECI2, ECPAS, ECSIT, EDF1, EEA1, EEF1A1, EEF1A2, EEF1B2, EEF1D, EEF1G, EEF2, EEPD1, EHBP1, EHBP1L1, EHD1, EHD2, EHD4, EHHADH, EIF2A, EIF2S1, EIF2S2, EIF2S3, EIF3A, EIF3F, EIF3J, EIF4A1, EIF4B, EIF4G1, EIF5A, ELOC, EMB, EMC1, EMC10, EMC2, EMC3, EMC4, EMC7, EMC8, EML1, ENDOG, ENO1, ENO3, ENPP3, ENPP4, ENTPD2, EPB41, EPB41L2, EPB42, EPHX1, EPRS1, ERAP1, ERGIC1, ERLEC1, ERLIN1, ERLIN2, ERP29, ERP44, ESD, ESYT1, ESYT2, ETF1, ETFA, ETFB, ETFDH, ETHE1, EXOC4, EXOG, F13A1, FABP3, FABP4, FAHD1, FAM162A, FAM234A, FARSA, FARSB, FASTKD4, FBN1, FBP2, FBXO6, FCER1G, FDXR, FECH, FERMT2, FGA, FGB, FGG, FH, FHL1, FHL3, FIS1, FITM1, FKBP11, FKBP1A, FKBP3, FKBP8, FLAD1, FLNA, FLNB, FLNC, FLOT1, FLOT2, FMOD, FN1, FOXRED1, FSCN1, FUNDC2, FXN, FXR1, FYCO1, GADD45GIP1, GALNS, GALNT2, GANAB, GAPDH, GATC, GBA1, GCDH, GCSH, GDA, GDE1, GDI1, GDI2, GDPD1, GET3, GFM1, GFM2, GGT5, GHITM, GLG1, GLIPR2, GLO1, GLRX3, GLRX5, GLS, GLUD1, GLUL, GNA13, GNAI2, GNAI3, GNAQ, GNAS, GNB1, GNB2, GNG12, GNG2, GNG5, GNPAT, GOLGA4, GOLGA5, GOLIM4, GOSR2, GOT1, GOT2, GPAM, GPC1, GPD1, GPD1L, GPD2, GPI, GPT2, GPX1, GPX4, GPX7, GRB10, GRN, GRPEL1, GRSF1, GSR, GSTA3, GSTK1, GSTM2, GSTP1, GSTZ1, GTPBP3, GTPBP6, GUF1, GYG1, GYPC, GYS1, H1-0, H1-2, H1-3, H1-4, H1-5, H2AC18, H2AZ1, H4C2, HACD1, HACD3, HACL2, HADH, HADHA, HADHB, HARS2, HBA1, HBS1L, HCCS, HDHD5, HDLBP, HECTD1, HEXA, HEXB, HHATL, HIBADH, HIBCH, HIGD1A, HIGD2A, HINT2, HINT3, HK1, HK2, HMGB1, HMGCL, HMOX2, HNRNPK, HP, HPX, HRAS, HRC, HRG, HSD17B10, HSD17B12, HSD17B4, HSD17B8, HSDL1, HSDL2, HSP90AA1, HSP90AB1, HSP90B1, HSPA12B, HSPA1B, HSPA4, HSPA5, HSPA8, HSPA9, HSPB1, HSPB6, HSPB7, HSPD1, HSPE1, HYOU1, IARS2, IBA57, IDE, IDH2, IDH3A, IDH3B, IFNL1, IGF2R, IKBIP, ILK, IMMT, IPO5, IQGAP1, IRGM, ISCA1, ISCA2, ISCU, ISOC2, IST1, ITGA2B, ITGA6, ITGA7, ITGAV, ITGB1, ITGB2, ITGB3, ITIH3, ITIH4, IVD, JPH1, JPH2, JSRP1, KARS1, KCNJ11, KCNMA1, KGD4, KIF5B, KLHL31, KLHL40, KLHL41, KPNB1, KTN1, KYAT3, L2HGDH, LACTB, LACTB2, LAMA2, LAMB2, LAMP1, LAMP2, LAMTOR1, LAMTOR2, LAMTOR5, LANCL1, LAP3, LARS2, LASP1, LBR, LCLAT1, LCP1, LDB3, LDHA, LDHB, LDHD, LEMD2, LETM1, LGALS1, LGALS3, LIAS, LIMS1, LIPE, LMAN1, LMAN2, LMCD1, LMNA, LMNB1, LMOD3, LNPEP, LNPK, LONP1, LPCAT3, LPL, LRIG1, LRP1, LRPAP1, LRRC47, LRRC57, LRRC59, LUM, LXN, LYPLA1, LYRM4, LYRM9, MACROD1, MAGT1, MAIP1, MAN2A2, MANF, MAOA, MAOB, MAP2K1, MAP2K2, MAP3K20, MAP4, MAP7D1, MARCKS, MARCKSL1, MAVS, MB, MBP, MCAT, MCCC1, MCCC2, MCEE, MCU, MDH1, MDH2, ME2, ME3, MECR, MESD, METAP1, MFN1, MFN2, MGLL, MGST3, MIA2, MIA3, MICU1, MICU2, MICU3, MIMS1, MINPP1, MIPEP, MLEC, MLIP, MLYCD, MMAA, MMAB, MME, MMUT, MOGS, MOSPD1, MPC1, MPC2, MPST, MPZ, MRC1, MREG, MRPL10, MRPL11, MRPL12, MRPL13, MRPL14, MRPL15, MRPL16, MRPL19, MRPL2, MRPL20, MRPL21, MRPL22, MRPL23, MRPL24, MRPL27, MRPL28, MRPL3, MRPL32, MRPL33, MRPL34, MRPL37, MRPL38, MRPL39, MRPL4, MRPL40, MRPL41, MRPL43, MRPL44, MRPL45, MRPL46, MRPL47, MRPL48, MRPL49, MRPL50, MRPL51, MRPL53, MRPL55, MRPL57, MRPL58, MRPL9, MRPS11, MRPS15, MRPS16, MRPS18B, MRPS21, MRPS22, MRPS23, MRPS25, MRPS26, MRPS27, MRPS30, MRPS31, MRPS34, MRPS35, MRPS6, MRPS7, MRPS9, MRS2, MSN, MT-ATP8, MT-CO2, MT-CYB, MT-ND1, MT-ND4, MT-ND5, MTARC2, MTCH2, MTDH, MTFP1, MTHFD1, MTIF2, MTIF3, MTX1, MTX2, MUL1, MVP, MYADM, MYBPC1, MYBPC2, MYBPH, MYH1, MYH11, MYH14, MYH15, MYH2, MYH4, MYH7, MYH9, MYL1, MYL11, MYL12B, MYL2, MYL3, MYL6, MYLK, MYLK2, MYO15A, MYO1B, MYO1C, MYO1D, MYOF, MYOM1, MYOM2, MYOT, MYOZ1, MYOZ3, NACA, NADK2, NAGA, NAMPT, NAP1L4, NAPA, NAPG, NARS1, NARS2, NAXD, NAXE, NBAS, NCAM1, NCEH1, NCLN, NCSTN, NDRG2, NDUFA10, NDUFA11, NDUFA12, NDUFA13, NDUFA2, NDUFA3, NDUFA5, NDUFA6, NDUFA7, NDUFA8, NDUFA9, NDUFAB1, NDUFAF1, NDUFAF2, NDUFAF3, NDUFAF4, NDUFAF5, NDUFAF6, NDUFAF7, NDUFB1, NDUFB10, NDUFB11, NDUFB3, NDUFB4, NDUFB5, NDUFB6, NDUFB7, NDUFB8, NDUFB9, NDUFC2, NDUFS1, NDUFS2, NDUFS3, NDUFS4, NDUFS5, NDUFS7, NDUFS8, NDUFV1, NDUFV2, NDUFV3, NEB, NEDD4, NEFL, NEFM, NFS1, NIBAN1, NIBAN2, NID1, NIPSNAP2, NIT2, NLN, NLRX1, NME2, NMNAT3, NMT1, NNT, NOL3, NOMO1, NOS3, NPC1, NPEPPS, NPTN, NQO1, NSFL1C, NT5C1A, NT5DC3, NT5E, NUBPL, NUCB1, NUCLEOLIN, NUDC, NUDT19, OAT, OBSCN, OCIAD1, ODR4, OGDH, OGN, OMA1, OPA1, OSBP, OXA1L, OXCT1, OXNAD1, OXSM, P4HA1, P4HB, PA2G4, PABPC1, PACSIN2, PACSIN3, PAM16, PARK7, PARL, PARP14, PARP3, PBXIP1, PC, PCBP2, PCCA, PCCB, PCMT1, PCYOX1, PCYT1A, PDCD6IP, PDE2A, PDF, PDHB, PDHX, PDIA3, PDIA4, PDIA6, PDK1, PDK2, PDK4, PDLIM1, PDLIM3, PDLIM5, PDLIM7, PDP1, PDPR, PEBP1, PECAM1, PECR, PET100, PEX12, PEX14, PF4, PFKM, PGAM2, PGAM5, PGK1, PGM1, PGRMC2, PHB1, PHB2, PHKA1, PHKB, PHKG1, PHYH, PI4K2A, PICALM, PIGS, PIGT, PIP4K2B, PISD, PITPNA, PITRM1, PKM, PLA2G6, PLBD1, PLCB4, PLEC, PLG, PLGRKT, PLIN4, PLP1, PLP2, PLPBP, PLPP3, PLPP7, PLS3, PLXNB2, PM20D2, PMP2, PMPCA, PMPCB, PNKD, PNP, PNPLA8, PNPT1, POLDIP2, POMGNT2, PON2, PON3, POPDC1, POPDC2, POR, PPA2, PPBP, PPIA, PPIB, PPID, PPIF, PPOX, PPP1R3A, PPP2R1A, PPP3CA, PPT1, PPTC7, PRDX1, PRDX2, PRDX3, PRDX4, PRDX5, PRDX6, PREB, PRELP, PRKAA2, PRKACA, PRKAG1, PRKAR1A, PRKAR2A, PRKCQ, PRKCSH, PRNP, PRX, PRXL2A, PRXL2B, PSAP, PSMA1, PSMA2, PSMA3, PSMA4, PSMA5, PSMA6, PSMA7, PSMB7, PSMC1, PSMC2, PSMC3, PSMC5, PSMC6, PSMD1, PSMD11, PSMD13, PSMD14, PSMD2, PSMD4, PSMD5, PSME1, PTCD3, PTGES2, PTGR3, PTMA, PTP4A2, PTPMT1, PTPRC, PTRH2, PURA, PVALB, PYCR3, PYGB, PYGM, QDPR, RAB10, RAB11A, RAB12, RAB14, RAB18, RAB1A, RAB1B, RAB21, RAB22A, RAB2A, RAB35, RAB3A, RAB5A, RAB5B, RAB5C, RAB7A, RAB8A, RAB8B, RAC1, RACK1, RALA, RALB, RAN, RAP1A, RAP1B, RAP2B, RAP2C, RARS1, RCN1, RDH13, RDH14, RDX, REEP1, REEP5, RETSAT, RHOA, RHOG, RMDN1, RNF170, RNH1, RNPEP, ROCK1, ROCK2, ROMO1, RPL10, RPL10A, RPL11, RPL12, RPL13, RPL13A, RPL14, RPL15, RPL17, RPL18, RPL18A, RPL19, RPL21, RPL22, RPL23, RPL23A, RPL24, RPL26, RPL27, RPL27A, RPL28, RPL29, RPL3, RPL30, RPL31, RPL32, RPL34, RPL35, RPL35A, RPL36, RPL36A, RPL38, RPL3L, RPL4, RPL5, RPL6, RPL7, RPL7A, RPL8, RPL9, RPLP0, RPLP1, RPLP2, RPN1, RPN2, RPS10, RPS11, RPS12, RPS13, RPS14, RPS15, RPS15A, RPS16, RPS17, RPS18, RPS19, RPS2, RPS20, RPS21, RPS23, RPS24, RPS27A, RPS27L, RPS28, RPS3, RPS3A, RPS4X, RPS5, RPS6, RPS7, RPS8, RPS9, RPSA, RRAS, RRAS2, RRBP1, RTCA, RTCB, RTN2, RTN4, RTN4IP1, RTRAF, RYR1, S100A10, S100A6, SACM1L, SAMM50, SAR1B, SARS2, SBDS, SBK2, SCAMP1, SCAMP3, SCARB2, SCCPDH, SCFD1, SCN1B, SCN4A, SCN4B, SCO1, SCP2, SCPEP1, SDHA, SDHAF2, SDHB, SDHC, SDHD, SDR39U1, SEC22B, SEC23A, SEC31A, SEC61A2, SEC61B, SEC61G, SEC62, SEC63, SEL1L, SELENBP1, SELENOF, SEMA3C, SEMA7A, SEPTIN11, SEPTIN2, SEPTIN7, SEPTIN9, SERBP1, SERPINA1, SERPINC1, SERPINF1, SERPINH1, SETD3, SFXN3, SGCA, SGCB, SGCD, SGCG, SGPL1, SH3GLB1, SHMT2, SIGLEC1, SIRT2, SIRT3, SKP1, SLC12A2, SLC16A1, SLC16A3, SLC25A1, SLC25A10, SLC25A11, SLC25A12, SLC25A13, SLC25A19, SLC25A24, SLC25A29, SLC25A3, SLC25A35, SLC25A4, SLC25A42, SLC25A46, SLC25A5, SLC25A51, SLC27A1, SLC2A4, SLC30A9, SLC37A4, SLC3A2, SLC43A1, SLC43A2, SLC44A2, SLC4A1, SLIRP, SLK, SLMAP, SMIM26, SMPDL3B, SMPX, SMTNL1, SMTNL2, SMYD1, SMYD2, SNAP23, SNAPIN, SNCG, SND1, SNTA1, SNTB1, SNX2, SNX5, SOD1, SOD2, SPAG9, SPART, SPCS3, SPEG, SPG7, SPRYD4, SPRYD7, SPTA1, SPTAN1, SPTB, SPTBN1, SQOR, SRI, SRL, SRPRA, SSBP1, SSPN, SSR1, SSR3, SSR4, ST13, STAB1, STAC3, STAT5B, STBD1, STEAP3, STEAP4, STIM1, STIM2, STIP1, STOM, STOML2, STT3A, STT3B, STUB1, STX12, STX4, STX7, STX8, STXBP1, STXBP3, SUCLA2, SUCLG1, SUCLG2, SUN2, SUPV3L1, SURF1, SUSD2, SVIP, SYNCRIP, SYNJ2BP, SYNM, SYNPO2, SYPL1, SYPL2, TACO1, TAGLN, TAGLN2, TAP1, TAPBP, TAPT1, TARS2, TBC1D17, TCP1, TECR, TEFM, TF, TFAM, TFRC, TGFBI, TGM2, THBS4, TIMM10, TIMM13, TIMM21, TIMM23, TIMM29, TIMM44, TIMM50, TIMM8A, TIMM8B, TIMM9, TIMMDC1, TKT, TLN1, TLN2, TM9SF2, TM9SF3, TM9SF4, TMCO1, TMED1, TMED10, TMED2, TMED4, TMED7, TMED9, TMEM109, TMEM11, TMEM126A, TMEM126B, TMEM131L, TMEM143, TMEM186, TMEM214, TMEM33, TMEM38A, TMEM38B, TMEM43, TMEM65, TMEM70, TMLHE, TMOD1, TMSB4X, TMT1A, TMX2, TMX3, TNNC1, TNNC2, TNNI1, TNNI2, TNNT3, TOMM20, TOMM22, TOMM34, TOMM40, TOMM40L, TOMM5, TOMM6, TOMM70, TOR1AIP2, TPD52L2, TPI1, TPM1, TPM3, TPM4, TPP1, TPPP3, TPT1, TRABD, TRAP1, TRAPPC8, TRDN, TRIM72, TRIP10, TSFM, TSLIG3A, TSPAN8, TST, TUBA4A, TUBA8, TUBB, TUBB2A, TUBB4B, TUFM, TXN, TXN2, TXNDC5, TXNRD2, UBA1, UBE2D2, UBE2M, UBE2N, UBL3, UBTD1, UBXN4, UCP3, UFD1, UFSP2, UGGT1, UGP2, UNC45B, UQCC1, UQCC2, UQCR10, UQCRB, UQCRC1, UQCRC2, UQCRFS1, UQCRH, UQCRQ, USP14, USP5, VAMP2, VAMP3, VAMP5, VAMP7, VAPA, VAPB, VARS1, VAT1, VCL, VCP, VDAC1, VDAC2, VDAC3, VIM, VKORC1L1, VLDLR, VPS13C, VPS35, VPS39, VPS45, VPS4A, VTI1B, VTN, VWA8, WASF2, WDR1, WDR62, WFS1, XDH, XPNPEP3, XPO1, YARS1, YARS2, YME1L1, YWHAB, YWHAE, YWHAG, YWHAH, YWHAQ, YWHAZ, ZMPSTE24

Column: ACEL-24-e70137-s008.xlsx-Sheet1-Consensus_MAM_proteins_described_by_Carreras-Sureda_A_et_al
Genes (214): ABCB7, ABCD3, ACAA2, ACADL, ACAT1, ACO2, ACOX1, ACSL1, ACSL4, ACTN1, ACTN4, AFG3L2, AHCY, AIFM1, ALB, ALCAM, ALDH1L1, ALDH2, ALDH6A1, ALDH9A1, ANXA6, AP2A1, AP2A2, AP2B1, APOB, APOC1, APOE, ARPC4, ASS1, ATP1A1, ATP1B1, ATP2A2, ATP5F1A, ATP5F1B, ATP5F1C, ATP5PD, ATP5PO, ATP6V1A, BCAP31, BDH1, CALR, CANX, CAPZA2, CCT8, CD81, CDC42BPB, CDC50A, CFL1, CISD1, CLIC4, CLTC, COX4I1, COX5A, COXFA4, CS, CYC1, CYCS, CYFIP1, DDOST, DECR1, DGAT2, DLAT, DNM2, ECHS1, EEF1A1, EEF2, ENO1, ERLIN2, ERO1A, ERO1B, ERP29, ERP44, ETFA, ETFDH, FH, GANAB, GLUD1, GNA13, GNAI2, GNAS, GNB1, GOT2, GPD2, GSTP1, HADHA, HADHB, HSD17B4, HSP90AB1, HSP90B1, HSPA8, HSPA9, HSPD1, HYOU1, IDH1, IDH2, IMMT, ITGB1, ITPR1, ITPR2, JUP, LAP3, LDHA, LETM1, LRP1, MAOB, MCCC1, MCCC2, MDH1, MDH2, MFN1, MLEC, MOGS, MSN, MTDH, MTHFD1, MTTP, MYH9, MYO1B, NCSTN, NDRG2, NDUFA13, NDUFA9, NDUFB10, NDUFB4, NDUFB5, NDUFB6, NDUFS1, NDUFS2, NDUFS3, NDUFS7, NDUFV1, NDUFV2, NOMO1, P4HB, PA2G4, PACSIN3, PARK7, PC, PCYOX1, PDIA3, PDIA6, PGK1, PGM1, PGRMC1, PHB1, PHB2, PICALM, PPIB, PRDX1, PRDX5, PRDX6, PRKCSH, PTDSS1, PTPRF, QDPR, RAB14, RAB18, RAB1A, RAB1B, RAB21, RAB2A, RAB32, RAB5B, RAB7A, RALA, RDX, RIDA, RPL10, RPL10A, RPL18, RPL4, RPL5, RPL6, RPL7, RPL8, RPL9, RPLP0, RPLP2, RPN1, RPS14, RPS24, RPS3, RPS3A, RPS8, RPS9, RRBP1, SAMM50, SCD, SDHA, SDHB, SFXN1, SIGMAR1, SLC16A1, SLC25A1, SLC25A12, SLC25A3, SND1, SPTBN1, SRPRB, STOML2, SUCLG1, TMBIM6, TMED10, TPI1, TST, UGGT1, UQCRC1, UQCRC2, UQCRFS1, VAPA, VCP, VDAC1, VDAC2, VDAC3

Column: ACEL-24-e70137-s008.xlsx-Sheet1-MAM_proteome_in_the_present_study
Genes (455): ABCB7, ABCB8, ACAA2, ACAD8, ACAD9, ACADL, ACADM, ACADS, ACADSB, ACADVL, ACAT1, ACO2, ACOT13, ACOT2, ACOT9, ACSL1, ADSS1, AFG3L2, AGPAT3, AHNAK, AIFM1, AK1, ALDH2, ALDH4A1, ALDH6A1, ALDOA, AMPD1, ANK1, ANXA2, ANXA6, ANXA7, APOO, APOOL, ARL6IP5, ART3, ASPH, ASPN, ATAD1, ATL2, ATP1A1, ATP1A2, ATP1B1, ATP2A1, ATP2A2, ATP2A3, ATP5F1A, ATP5F1B, ATP5F1C, ATP5F1D, ATP5F1E, ATP5ME, ATP5MF, ATP5MG, ATP5MJ, ATP5MK, ATP5PB, ATP5PD, ATP5PF, ATP5PO, AUH, BCAP29, BCAP31, BCAT2, BCKDHA, BCKDK, BDH1, BIN1, BPHL, BSG, C1QBP, CA3, CACNA1S, CACNA2D1, CACNB1, CALR, CAMK2A, CAMK2G, CASQ1, CASQ2, CAVIN1, CBR4, CD36, CD9, CDH13, CFL2, CHCHD3, CISD1, CKM, CKMT2, CLPP, CLYBL, COL1A1, COL1A2, COL6A1, COL6A3, COQ10A, COQ5, COQ6, COQ7, COQ8A, COQ9, COX4I1, COX5A, COX6B1, COX6C, COX7A1, COX7A2, COX7C, COXFA4, CPT1B, CPT2, CRAT, CRYAB, CS, CTSD, CYB5R1, CYC1, CYCS, DBT, DCN, DECR1, DES, DHRS4, DHRS7C, DLAT, DLD, DLST, DMD, DNAJA3, DNAJC11, DNAJC19, DSP, DYSF, ECH1, ECHS1, ECI1, ECI2, ECSIT, EEF1A2, EEF2, EHD2, ENO3, ESYT1, ETFA, ETFB, ETFDH, FABP4, FAHD2A, FBN1, FECH, FGA, FH, FHL1, FITM1, FLNC, FUNDC2, GAPDH, GATD3, GCDH, GFM1, GHITM, GLRX5, GLUD1, GNA11, GNAS, GNB2, GOT2, GPC1, GPD1, GPD2, GPI, GPT2, GPX4, GRPEL1, GSTK1, GSTZ1, H1-4, H2BC9, H4C14, HACD1, HADH, HADHA, HADHB, HDHD5, HHATL, HIBADH, HIBCH, HINT2, HMGCL, HRC, HSD17B10, HSD17B4, HSD17B8, HSDL2, HSP90AB1, HSP90B1, HSPA5, HSPA8, HSPA9, HSPD1, HSPE1, IARS2, IDH2, IDH3A, IDH3B, IDH3G, IMMT, IVD, JAGN1, JPH1, JPH2, JSRP1, JUP, KGD4, L2HGDH, LACTB, LAP3, LDB3, LDHA, LETM1, LMNA, LONP1, LPL, LRPPRC, LSMEM2, MACROD1, MAOB, MCCC1, MCCC2, MCU, MDH2, ME3, MGST3, MICOS13, MICU3, MIMS1, MLEC, MMUT, MPC1, MPC2, MPST, MRPL11, MRPL12, MRPL3, MRPS22, MRPS27, MRPS9, MSN, MT-ATP6, MT-ATP8, MT-CO1, MT-CO2, MT-CO3, MT-ND1, MT-ND2, MT-ND4, MT-ND5, MTARC2, MTCH2, MTFP1, MTX2, NACA, NDRG2, NDUFA10, NDUFA11, NDUFA12, NDUFA13, NDUFA2, NDUFA3, NDUFA5, NDUFA6, NDUFA7, NDUFA8, NDUFA9, NDUFB10, NDUFB11, NDUFB3, NDUFB4, NDUFB5, NDUFB6, NDUFB7, NDUFB8, NDUFB9, NDUFC2, NDUFS1, NDUFS2, NDUFS3, NDUFS4, NDUFS5, NDUFS6, NDUFS7, NDUFS8, NDUFV1, NDUFV2, NDUFV3, NEB, NIPSNAP2, NLRX1, NNT, NRAS, NT5DC3, OAT, OBSCN, OCIAD2, OGDH, OPA1, OXCT1, P4HB, PACSIN3, PBXIP1, PCCA, PCCB, PCMT1, PDHA1, PDHB, PDHX, PDK2, PDK4, PDLIM5, PDP1, PDPR, PFKM, PGAM2, PGK1, PGM1, PHB1, PHB2, PITRM1, PKM, PKP1, PLEC, PLIN4, PMPCA, PMPCB, PON3, PPIF, PRDX1, PRDX3, PRDX5, PRELP, PRX, PRXL2A, PRXL2B, PSAP, PTGES2, PTGR3, PVALB, PYGM, RAB10, RAB18, RAB1A, RAB2A, RAC1, RALA, RAP1A, RDX, REEP5, RPL12, RPL24, RPL34, RPL6, RPL7, RPLP0, RPN1, RPN2, RRAS2, RTN2, RTN4, RYR1, SAMM50, SAR1B, SCCPDH, SCP2, SDHA, SDHB, SDR39U1, SEC22B, SEC61A2, SERPINH1, SFXN3, SLC12A2, SLC16A1, SLC16A3, SLC25A11, SLC25A12, SLC25A20, SLC25A3, SLC25A4, SLC25A5, SLC27A1, SLC37A4, SLC4A1, SOD2, SPEG, SPTA1, SPTB, SPTBN1, SQOR, SRL, SRPRB, SSBP1, STIM1, STOML2, SUCLA2, SUCLG1, SUCLG2, SYPL2, TACO1, TECR, TF, TFAM, TIMM23, TIMM44, TIMM50, TMED10, TMEM109, TMEM14C, TMEM38A, TMEM38B, TNNC2, TNNI2, TNNT1, TNNT3, TPI1, TPT1, TRAP1, TRDN, TRIM72, TSPAN8, TUBA1C, TUBB, TUBB4B, TUFM, TXNRD2, UBC, UGP2, UQCC2, UQCR10, UQCRB, UQCRC1, UQCRC2, UQCRFS1, UQCRH, UQCRQ, VAPA, VAPB, VCL, VCP, VDAC1, VDAC2, VDAC3, VIM, VWA8, YWHAG, ZMPSTE24

Column: ACEL-24-e70137-s008.xlsx-Sheet1-SkM_MAM_overlap_A_C
Genes (412): ABCB7, ABCB8, ACAA2, ACAD8, ACAD9, ACADL, ACADM, ACADS, ACADSB, ACADVL, ACAT1, ACO2, ACOT13, ACOT2, ACOT9, ACSL1, AFG3L2, AGPAT3, AHNAK, AIFM1, AK1, ALDH4A1, ALDH6A1, ALDOA, AMPD1, ANK1, ANXA2, ANXA6, ANXA7, APOO, APOOL, ARL6IP5, ART3, ASPH, ASPN, ATAD1, ATL2, ATP1A1, ATP1A2, ATP1B1, ATP2A1, ATP2A2, ATP2A3, ATP5F1A, ATP5F1B, ATP5F1E, ATP5ME, ATP5MF, ATP5MG, ATP5PB, ATP5PD, ATP5PF, ATP5PO, AUH, BCAP29, BCAP31, BCAT2, BCKDHA, BCKDK, BDH1, BPHL, BSG, C1QBP, CA3, CACNA1S, CACNA2D1, CACNB1, CALR, CAMK2A, CAMK2G, CASQ1, CASQ2, CAVIN1, CBR4, CD36, CD9, CDH13, CFL2, CHCHD3, CISD1, CKM, CKMT2, CLPP, CLYBL, COL1A1, COL1A2, COL6A1, COQ10A, COQ5, COQ6, COQ7, COQ8A, COQ9, COX4I1, COX5A, COX6B1, COX7A2, COX7C, COXFA4, CPT1B, CPT2, CRAT, CRYAB, CS, CTSD, CYB5R1, CYC1, CYCS, DBT, DCN, DECR1, DES, DHRS4, DHRS7C, DLAT, DLD, DLST, DMD, DNAJA3, DNAJC11, DNAJC19, DYSF, ECH1, ECHS1, ECI1, ECI2, ECSIT, EEF1A2, EEF2, EHD2, ENO3, ESYT1, ETFA, ETFB, ETFDH, FABP4, FBN1, FECH, FGA, FH, FHL1, FITM1, FLNC, FUNDC2, GAPDH, GCDH, GFM1, GHITM, GLRX5, GLUD1, GNAS, GNB2, GOT2, GPC1, GPD1, GPD2, GPI, GPT2, GPX4, GRPEL1, GSTK1, GSTZ1, H1-4, HACD1, HADH, HADHA, HADHB, HDHD5, HHATL, HIBADH, HIBCH, HINT2, HMGCL, HRC, HSD17B10, HSD17B4, HSDL2, HSP90AB1, HSP90B1, HSPA5, HSPA8, HSPA9, HSPD1, HSPE1, IARS2, IDH2, IDH3A, IDH3B, IMMT, IVD, JPH1, JPH2, JSRP1, KGD4, L2HGDH, LACTB, LAP3, LDB3, LDHA, LETM1, LMNA, LONP1, LPL, MACROD1, MAOB, MCCC1, MCCC2, MCU, MDH2, ME3, MGST3, MICU3, MIMS1, MLEC, MMUT, MPC1, MPC2, MPST, MRPL11, MRPL12, MRPL3, MRPS22, MRPS27, MRPS9, MSN, MTARC2, MTCH2, MTFP1, MTX2, NACA, NDRG2, NDUFA10, NDUFA11, NDUFA12, NDUFA13, NDUFA2, NDUFA3, NDUFA5, NDUFA6, NDUFA7, NDUFA8, NDUFA9, NDUFB10, NDUFB11, NDUFB3, NDUFB4, NDUFB5, NDUFB6, NDUFB7, NDUFB8, NDUFB9, NDUFC2, NDUFS1, NDUFS2, NDUFS3, NDUFS4, NDUFS5, NDUFS7, NDUFS8, NDUFV1, NDUFV2, NDUFV3, NEB, NIPSNAP2, NLRX1, NNT, NT5DC3, OAT, OBSCN, OGDH, OPA1, OXCT1, P4HB, PACSIN3, PBXIP1, PCCA, PCCB, PCMT1, PDHB, PDHX, PDK2, PDK4, PDLIM5, PDP1, PDPR, PFKM, PGAM2, PGK1, PGM1, PHB1, PHB2, PITRM1, PKM, PLEC, PLIN4, PMPCA, PMPCB, PON3, PPIF, PRDX1, PRDX3, PRDX5, PRELP, PRX, PRXL2A, PRXL2B, PSAP, PTGES2, PTGR3, PVALB, PYGM, RAB10, RAB18, RAB1A, RAB2A, RAC1, RALA, RAP1A, RDX, REEP5, RPL12, RPL24, RPL34, RPL6, RPL7, RPLP0, RPN1, RPN2, RRAS2, RTN2, RTN4, RYR1, SAMM50, SAR1B, SCCPDH, SCP2, SDHA, SDHB, SDR39U1, SEC22B, SEC61A2, SERPINH1, SFXN3, SLC12A2, SLC16A1, SLC16A3, SLC25A11, SLC25A12, SLC25A3, SLC25A4, SLC25A5, SLC27A1, SLC37A4, SLC4A1, SOD2, SPEG, SPTA1, SPTB, SPTBN1, SQOR, SRL, SSBP1, STIM1, STOML2, SUCLA2, SUCLG1, SUCLG2, SYPL2, TACO1, TECR, TF, TFAM, TIMM23, TIMM44, TIMM50, TMED10, TMEM109, TMEM38A, TMEM38B, TNNC2, TNNI2, TNNT3, TPI1, TPT1, TRAP1, TRDN, TRIM72, TSPAN8, TUBB, TUBB4B, TUFM, TXNRD2, UGP2, UQCC2, UQCR10, UQCRB, UQCRC1, UQCRC2, UQCRFS1, UQCRH, UQCRQ, VAPA, VAPB, VCL, VCP, VDAC1, VDAC2, VDAC3, VIM, VWA8, YWHAG, ZMPSTE24

Column: ACEL-24-e70137-s008.xlsx-Sheet1-Consensus_ptns_In_Li_et_al_rat_skeletal_muscle
Genes (182): ABCB7, ABCD3, ACAA2, ACADL, ACAT1, ACO2, ACOX1, ACSL1, ACSL4, ACTN1, ACTN4, AFG3L2, AIFM1, ALB, ALDH1L1, ALDH6A1, ALDH9A1, ANXA6, AP2A1, AP2A2, AP2B1, APOC1, APOE, ATP1A1, ATP1B1, ATP2A2, ATP6V1A, BCAP31, BDH1, CALR, CANX, CAPZA2, CCT8, CD81, CFL1, CISD1, CLIC4, CLTC, COX4I1, COX5A, COXFA4, CS, CYC1, CYCS, DDOST, DECR1, DLAT, DNM2, ECHS1, EEF1A1, EEF2, ENO1, ERLIN2, ERP29, ERP44, ETFA, ETFDH, FH, GANAB, GLUD1, GNA13, GNAI2, GNAS, GNB1, GOT2, GPD2, GSTP1, HADHA, HADHB, HSD17B4, HSP90AB1, HSP90B1, HSPA8, HSPA9, HSPD1, HYOU1, IDH2, IMMT, ITGB1, LAP3, LDHA, LETM1, LRP1, MAOB, MCCC1, MCCC2, MDH1, MDH2, MFN1, MLEC, MOGS, MSN, MTDH, MTHFD1, MYH9, MYO1B, NCSTN, NDRG2, NDUFA13, NDUFA9, NDUFB10, NDUFB4, NDUFB5, NDUFB6, NDUFS1, NDUFS2, NDUFS3, NDUFS7, NDUFV1, NDUFV2, NOMO1, P4HB, PA2G4, PACSIN3, PARK7, PC, PCYOX1, PDIA3, PDIA6, PGK1, PGM1, PHB1, PHB2, PICALM, PPIB, PRDX1, PRDX5, PRDX6, PRKCSH, QDPR, RAB14, RAB18, RAB1A, RAB1B, RAB21, RAB2A, RAB5B, RAB7A, RALA, RDX, RPL10, RPL10A, RPL18, RPL4, RPL5, RPL6, RPL7, RPL8, RPL9, RPLP0, RPLP2, RPN1, RPS14, RPS24, RPS3, RPS3A, RPS8, RPS9, RRBP1, SAMM50, SDHA, SDHB, SLC16A1, SLC25A1, SLC25A12, SLC25A3, SND1, SPTBN1, STOML2, SUCLG1, TMED10, TPI1, TST, UGGT1, UQCRC1, UQCRC2, UQCRFS1, VAPA, VCP, VDAC1, VDAC2, VDAC3

Column: ACEL-24-e70137-s008.xlsx-Sheet1-Consensus_ptns_detected_in_the_present_study
Genes (107): ABCB7, ACAA2, ACADL, ACAT1, ACO2, ACSL1, AFG3L2, AIFM1, ALDH2, ALDH6A1, ANXA6, ATP1A1, ATP1B1, ATP2A2, ATP5F1C, BCAP31, BDH1, CALR, CISD1, COX4I1, COX5A, COXFA4, CS, CYC1, CYCS, DECR1, DLAT, ECHS1, EEF2, ETFA, ETFDH, FH, GLUD1, GNAS, GOT2, GPD2, HADHA, HADHB, HSD17B4, HSP90AB1, HSP90B1, HSPA8, HSPA9, HSPD1, IDH2, IMMT, JUP, LAP3, LDHA, LETM1, MAOB, MCCC1, MCCC2, MDH2, MLEC, MSN, NDRG2, NDUFA13, NDUFA9, NDUFB10, NDUFB4, NDUFB5, NDUFB6, NDUFS1, NDUFS2, NDUFS3, NDUFS7, NDUFV1, NDUFV2, NEB, P4HB, PACSIN3, PGK1, PGM1, PHB1, PHB2, PRDX1, PRDX5, RAB18, RAB1A, RAB2A, RALA, RDX, RPL6, RPL7, RPLP0, RPN1, SAMM50, SDHA, SDHB, SLC16A1, SLC25A12, SLC25A3, SPTBN1, SRPRB, STOML2, SUCLG1, TMED10, TPI1, UQCRC1, UQCRC2, UQCRFS1, VAPA, VCP, VDAC1, VDAC2, VDAC3

Column: ACEL-24-e70137-s008.xlsx-Sheet1-Consensus_overlap_A_B_C
Genes (103): ABCB7, ACAA2, ACADL, ACAT1, ACO2, ACSL1, AFG3L2, AIFM1, ALDH6A1, ANXA6, ATP1A1, ATP1B1, ATP2A2, BCAP31, BDH1, CALR, CISD1, COX4I1, COX5A, COXFA4, CS, CYC1, CYCS, DECR1, DLAT, ECHS1, EEF2, ETFA, ETFDH, FH, GLUD1, GNAS, GOT2, GPD2, HADHA, HADHB, HSD17B4, HSP90AB1, HSP90B1, HSPA8, HSPA9, HSPD1, IDH2, IMMT, LAP3, LDHA, LETM1, MAOB, MCCC1, MCCC2, MDH2, MLEC, MSN, NDRG2, NDUFA13, NDUFA9, NDUFB10, NDUFB4, NDUFB5, NDUFB6, NDUFS1, NDUFS2, NDUFS3, NDUFS7, NDUFV1, NDUFV2, NEB, P4HB, PACSIN3, PGK1, PGM1, PHB1, PHB2, PRDX1, PRDX5, RAB18, RAB1A, RAB2A, RALA, RDX, RPL6, RPL7, RPLP0, RPN1, SAMM50, SDHA, SDHB, SLC16A1, SLC25A12, SLC25A3, SPTBN1, STOML2, SUCLG1, TMED10, TPI1, UQCRC1, UQCRC2, UQCRFS1, VAPA, VCP, VDAC1, VDAC2, VDAC3

Column: ACEL-24-e70137-s008.xlsx-Sheet1-Novel_SkM_MAM_ptns_detected_in_the_present_study
Genes (39): ADSS1, ATP5F1D, ATP5MJ, ATP5MK, BIN1, COL6A3, COX6C, COX7A1, DSP, FAHD2A, GATD3, GNA11, H2BC9, H4C14, HSD17B8, IDH3G, JAGN1, LRPPRC, LSMEM2, MICOS13, MT-ATP6, MT-ATP8, MT-CO1, MT-CO2, MT-CO3, MT-ND1, MT-ND2, MT-ND4, MT-ND5, NDUFS6, NRAS, OCIAD2, PDHA1, PKP1, SLC25A20, TMEM14C, TNNT1, TUBA1C, UBC

Column: ACEL-24-e70137-s006.xlsx-Aging-MAM_proteins_up_with_age_p_0_05
Genes (72): ACADS, ACADSB, ACOT2, AK1, ALDH2, ALDH6A1, ALDOA, ANXA2, ASPH, ASPN, ATP1A1, ATP2A1, ATP5F1A, ATP5F1B, ATP5F1D, ATP5ME, BDH1, CA3, CDH13, CHCHD3, CKM, CLYBL, COL6A3, COQ9, CTSD, DBT, DCN, DLD, DLST, DYSF, EHD2, ENO3, ETFDH, FABP4, FBN1, FGA, GAPDH, HADHA, HHATL, HSP90B1, HSPA5, HSPD1, IVD, JUP, LDHA, LONP1, NDUFS1, NDUFS6, OGDH, P4HB, PBXIP1, PCCA, PFKM, PGAM2, PGK1, PKM, PRDX1, PRDX5, PRX, PYGM, RAB10, RAB1A, RAB2A, SDHA, SLC37A4, TMEM38B, TPI1, TRIM72, TUBA1C, UBC, UGP2, VWA8

Column: ACEL-24-e70137-s006.xlsx-Aging-MAM_proteins_down_with_age_p_0_05
Genes (48): ACSL1, AHNAK, ALDH4A1, ANK1, ATP5PF, CACNA1S, CACNA2D1, CASQ1, CASQ2, CPT1B, CRYAB, CS, CYCS, DES, ETFA, FH, GPD2, GSTK1, HADH, HIBADH, JPH2, LDB3, MTARC2, NDUFA12, NDUFA5, NDUFB3, NNT, OBSCN, OPA1, RTN2, RTN4, RYR1, SLC16A3, SLC4A1, SOD2, SPEG, SPTA1, SPTB, SUCLA2, SUCLG2, SYPL2, TF, TNNI2, TNNT3, UQCRB, VDAC1, VDAC2, VDAC3

Column: ACEL-24-e70137-s006.xlsx-Exercise-MAM_proteins_up_with_exercise_p_0_05
Genes (44): ACSL1, ADSS1, AHNAK, ALDOA, AMPD1, ANK1, ANXA6, CASQ2, CKM, CKMT2, COL1A1, COL6A3, CYCS, DES, ECHS1, EEF1A2, EEF2, ETFA, FHL1, FLNC, GOT2, GSTK1, HIBADH, HSPA8, IDH2, NDUFA12, NDUFA5, NDUFB6, NNT, OPA1, PGAM2, PKM, PRDX1, RRAS2, SDHB, SLC4A1, SPTA1, SPTB, SRL, TUBA1C, TUBB4B, VDAC1, VIM, YWHAG

Column: ACEL-24-e70137-s006.xlsx-Exercise-MAM_proteins_down_with_exercise_p_0_05
Genes (24): ASPH, ATP1A2, ATP2A1, ATP5F1A, BIN1, CACNA1S, CACNA2D1, CACNB1, CAMK2A, CTSD, DLD, HADHA, HHATL, JPH1, MDH2, P4HB, PBXIP1, PRDX5, PVALB, RYR1, SLC37A4, TF, TMEM38B, TRDN

Column: ACEL-24-e70137-s002.xlsx-Sheet1-Inversely_modulated_ptn_ID
Genes (28): ACSL1, AHNAK, ANK1, ASPH, ATP2A1, CASQ2, CTSD, CYCS, DES, DLD, ETFA, GSTK1, HADHA, HHATL, HIBADH, NDUFA12, NDUFA5, NNT, OPA1, P4HB, PBXIP1, PRDX5, SLC37A4, SLC4A1, SPTA1, SPTB, TMEM38B, VDAC1
